Source: Rummagene, which extracts columns of genes from supplementary tables. Genes are given as human symbols even where the study used another organism, and not in the table's order.

Genes (7): CFHR1, FBLN1, HBB, IGFBP3, PPBP, PZP, SRGN
Column: 12935_2021_Article_1861.nxml--Protein
Caption: Using SWATH-MS analysis, we analyzed global protein changes in serum samples from 20 patients (**5**)  Unpaired T-test of the quantitative proteomic results for protein expression in the T2DM + LAC group in comparison with the control and T2DM groupsFold changeADIPOCCD87CXCL7FBLN1FHR1FRPD2HBBHV145IGFBP3PZPSRGNZN350

Paper: PMC7945354
